Paper: PMC12547826
Source: Rummagene, which extracts columns of genes from supplementary tables. Genes are given as human symbols even where the study used another organism, and not in the table's order.

Column: mmc3.xlsx-Table_S2-Table_S2_The_top_50_genes_in_each_metaprograms_related_to_Figure_2B
Genes (50): ARL6IP1, ASPM, AURKA, BIRC5, CCNA2, CCNB1, CCNB2, CDC20, CDCA3, CDCA8, CDKN3, CENPA, CENPE, CENPF, CEP55, CKS1B, CKS2, DLGAP5, GTSE1, HMGB2, HMGB3, HMMR, JPT1, KIF14, KIF20A, KIF20B, KIF23, KIF2C, KNSTRN, KPNA2, MAD2L1, MKI67, NEK2, NUF2, NUSAP1, PLK1, PRC1, PRR11, PTTG1, SGO2, TOP2A, TPX2, TROAP, TUBA1B, TUBA1C, TUBB, TUBB4B, UBALD2, UBE2C, UBE2S

Column: mmc3.xlsx-Table_S2-Unnamed_1
Genes (49): ASF1B, AURKB, CDCA5, CDK1, CENPM, DHFR, DUT, E2F8, ESCO2, H1-2, H1-3, H1-4, H1-5, H2AC11, H2AC12, H2AC13, H2AC14, H2AC15, H2AC16, H2AC20, H2AX, H2AZ1, H2BC18, H3C10, H3C2, H3C7, H3C8, H4C3, H4C4, H4C5, H4C8, HMGB1, KIF15, MYBL2, NCAPG, NUSAP1, PCLAF, PCNA, PMP2, RRM2, SPC25, STMN1, TK1, TOP2A, TUBA1B, TUBB, TYMS, UBE2T, ZWINT

Column: mmc3.xlsx-Table_S2-Unnamed_2
Genes (50): ACTG1, ALDOA, ATP5MC3, BTF3, C1QBP, CCT2, CHCHD2, DCTPP1, DUT, EEF1B2, EIF5A, ENO1, FABP5, GAPDH, GINS2, H2AZ1, HMGA1, HSP90AB1, HSPD1, IMPDH2, LDHA, LDHB, NASP, NME1, NPM1, PA2G4, PCLAF, PDCD5, POMP, PPA1, PPIA, PPIB, PPP1R14B, PRDX1, PRELID1, PSMA7, PSME2, PTMA, RAN, RANBP1, SLC25A3, SLC25A5, SNRPB, SNRPD1, SNRPE, SNRPF, SNRPG, TXN, TYMS, YBX1

Column: mmc3.xlsx-Table_S2-Unnamed_3
Genes (47): AHNAK, AKAP13, AKAP9, ANKRD11, ANKRD36C, ARGLU1, ARHGAP30, ASH1L, ATRX, BDP1, BOD1L1, BPTF, DDX17, EIF3A, FLNA, FUS, GOLGA4, GOLGB1, HNRNPH1, HNRNPU, HUWE1, IKZF3, IQGAP1, ITGA4, KMT2A, MACF1, MBNL1, MYH9, NCAM1, NKTR, PCSK7, PNN, POLR2J3, PRP4K, PRRC2C, PTPRC, RANBP2, RBM25, RESF1, RIF1, RNF213, SETD2, SETX, SFPQ, SMG1, SYNE2, VMP1

Column: mmc3.xlsx-Table_S2-Unnamed_4
Genes (47): ALOX5AP, B2M, BTG1, CCL3, CCL4, CCL5, CD53, CD63, CMC1, CST7, CTSW, CYBA, DDIT4, DUSP1, FCER1G, FCGR3A, FOS, FYB1, GADD45B, GNLY, GPR171, GZMA, GZMB, GZMH, GZMK, HCST, HOPX, ID2, IER2, IFNG, IL32, ITM2B, JUNB, KLRC1, KLRC2, KLRD1, KRT81, LY6E, NKG7, PLAAT4, PNRC1, PRF1, RABAC1, SRGN, TPT1, TYROBP, ZFP36

Column: mmc4.xlsx-Table_S3-Table_S3_The_DEGs_of_myeloid_cell_subsets_related_to_Figure_4A
Genes (591): ABCA1, ABI3, ACP5, ACSL1, ACSL4, ACTB, ACTG1, ACTN1, ADAMDEC1, ADAP2, ADCYAP1, ADGRE2, ADGRE5, ADRB2, AIF1, AKAP12, AKR1B1, ALDH1A1, ALOX5AP, ANKRD22, ANPEP, ANXA1, ANXA5, APOBEC3A, APOC1, APOE, APOL3, APOL6, APP, AQP9, AREG, ARHGEF6, ARL4C, ASAH1, ATP13A3, ATP2B1, ATP6V0A2, BACE2, BASP1, BATF3, BCL11A, BCL2A1, BEX4, BID, BLVRB, BTG1, BTK, BTLA, C12orf75, C1QA, C1QB, C1QBP, C1QC, C1orf54, C5AR1, CADM1, CALHM6, CAPG, CARD16, CASP1, CASP4, CAVIN2, CCDC186, CCDC50, CCL18, CCL2, CCL20, CCL3, CCL3L3, CCL4, CCL4L2, CCL7, CCND1, CD163, CD1C, CD274, CD2AP, CD300E, CD38, CD40, CD44, CD48, CD52, CD55, CD63, CD68, CD69, CD74, CD81, CD82, CD84, CD9, CD93, CEBPD, CFD, CFP, CHCHD10, CHD1, CKAP4, CKLF, CLEC10A, CLEC4C, CLEC4E, CLEC5A, CLEC9A, CLIC3, CLNK, CLU, CNRIP1, COBLL1, CORO1A, COTL1, COXFA4L3, CPA3, CPNE3, CPVL, CREG1, CSF1R, CSF3R, CST3, CST7, CSTA, CSTB, CTSB, CTSC, CTSD, CTSG, CTSL, CTSS, CTSZ, CUTA, CXCL1, CXCL10, CXCL11, CXCL2, CXCL3, CXCL5, CXCL8, CXCL9, CXCR3, CYB561A3, CYB5R3, CYP1B1, DAB2, DEFB1, DERL3, DNAJB1, DNASE1L3, DSE, DUSP1, DUSP4, DUSP6, DYNLT1, EEF1B2, EEF1G, EGR1, ENPP1, ENPP2, ENSA, EPSTI1, EREG, ERP29, ETS2, F13A1, FABP5, FAM20C, FCER1A, FCGR1A, FCGR2B, FCGR3A, FCGRT, FCHSD2, FCN1, FGL2, FGR, FLNA, FNBP1, FNIP2, FOLR2, FOLR3, FOS, FOXP1, FPR1, FPR2, FPR3, FTH1, FTL, FUCA1, G0S2, GABARAPL1, GAPT, GAS6, GATA2, GBP1, GBP2, GBP4, GBP5, GCH1, GCHFR, GCSAML, GIMAP1, GIMAP4, GIMAP7, GK5, GLUL, GM2A, GPCPD1, GPNMB, GPR34, GPX1, GRAP2, GSN, GSTP1, GZMB, HBEGF, HDC, HERC5, HERPUD1, HEXB, HIF1A, HINT1, HLA-DMA, HLA-DMB, HLA-DOB, HLA-DPA1, HLA-DPB1, HLA-DQA1, HLA-DQA2, HLA-DQB1, HLA-DRA, HLA-DRB1, HLA-DRB5, HMOX1, HPGD, HPGDS, HPSE, HS3ST1, HSP90B1, HSPA1A, HSPA1B, ICAM3, ID2, IDH3A, IDO1, IER3, IFI27, IFI30, IFI44L, IFI6, IFIH1, IFIT2, IFIT3, IFITM2, IFITM3, IGSF6, IL18, IL1B, IL1R1, IL1RAP, IL1RN, IL33R, IL3RA, IL4I1, IL7R, IRF1, IRF7, IRF8, ISG15, ISG20, ITGAX, ITGB1, ITGB8, ITM2A, ITM2B, ITM2C, IVNS1ABP, JAML, JARID2, JCHAIN, JUN, KCNJ2, KDM6B, KIT, KRT5, LAMP1, LAMP5, LAP3, LAPTM4A, LAT, LCP2, LDHB, LEO1, LGALS2, LGALS3, LGMN, LHFPL2, LIF, LILRA4, LIMD2, LIMS1, LITAF, LMNA, LMO4, LRRC26, LRRK2, LSP1, LST1, LTB, LTC4S, LY6E, LYZ, MAF, MAFB, MAOB, MAP1A, MAPKAPK2, MARCKS, MAST4, MCEMP1, MCL1, METRNL, MGLL, MLPH, MMP14, MMP19, MMP9, MNDA, MPP1, MRC1, MS4A2, MS4A4A, MS4A6A, MS4A7, MSR1, MT2A, MX1, MX2, MXD1, MYOF, MZB1, MZT2A, NAAA, NAMPT, NAP1L1, NCF1, NDRG2, NEK8, NET1, NFKBIA, NIBAN3, NINJ1, NLRP3, NME2, NOPCHAP1, NPL, NR4A1, NRG1, NRP1, NSMCE1, NUCB2, OFD1, OLFML2B, OLR1, OSM, P2RX1, PABPC1, PAK1, PARK7, PARP14, PAXX, PBX1, PDE4B, PEBP1, PHLDA1, PID1, PKIB, PLA2G7, PLAAT4, PLAC8, PLAT, PLAUR, PLBD1, PLD3, PLD4, PLEK, PLEKHO1, PLIN2, PLP2, PLPP3, PLTP, PPA1, PPIF, PPM1K, PPP1R14A, PPP1R14B, PPT1, PRDX1, PRDX6, PRELID1, PRNP, PSAP, PSMB9, PSME2, PSTPIP2, PTCRA, PTGDS, PTGS1, PTGS2, PTMS, PTPRC, PTPRS, RAB13, RAB27B, RAB32, RAB7B, RAC2, RACK1, RASD1, RB1, RETN, RGCC, RGS1, RGS10, RGS13, RGS2, RHEX, RHOBTB3, RNASE1, RNF149, RNF213, RPL10, RPL10A, RPL11, RPL13A, RPL14, RPL17, RPL18, RPL18A, RPL19, RPL21, RPL23A, RPL26, RPL27A, RPL3, RPL31, RPL32, RPL34, RPL35, RPL35A, RPL36, RPL36A, RPL39, RPL41, RPL5, RPL7A, RPL8, RPLP0, RPS11, RPS14, RPS15, RPS15A, RPS18, RPS19, RPS2, RPS21, RPS23, RPS24, RPS29, RPS3, RPS3A, RPS4X, RPS4Y1, RPS5, RPS6, RPS6KA5, RPS7, RPSA, RSAD2, RUNX2, S100A12, S100A4, S100A8, S100A9, S100B, SAMD9L, SAMSN1, SCARB2, SCT, SDC2, SEC61B, SELENOS, SELL, SEMA6B, SERPINA1, SERPINB1, SERPINB2, SERPINB9, SERPINF1, SERPING1, SHTN1, SLA, SLAMF7, SLC11A1, SLC15A4, SLC16A10, SLC18A2, SLC25A37, SLC25A6, SLC2A3, SLC38A1, SLC40A1, SLC43A2, SLC45A3, SLC7A11, SLC7A8, SLCO2B1, SMPD3, SMYD3, SNX10, SNX3, SOCS1, SOD2, SOX4, SPCS1, SPIB, SPINT2, SPP1, SRGN, SSR4, STAB1, STAT1, STMN1, SVOPL, TAP1, TCF4, TCL1A, TENT5A, TESPA1, TFRC, TGFBI, THBD, THBS1, TIMP1, TIMP2, TIMP3, TKT, TLE3, TLR10, TMEM154, TMEM176A, TMEM176B, TMSB10, TMSB4X, TNFAIP3, TNFAIP6, TNFRSF1B, TNFSF10, TNFSF13B, TPM2, TPSAB1, TPSB2, TRAF4, TREM1, TREM2, TSC22D1, TSPAN13, TSPAN33, TSPO, TTYH3, TUBA1B, UBB, UGCG, UPP1, VAMP5, VAMP8, VASP, VCAN, VEGFA, VEGFB, VSIG4, VSIR, VWA5A, WARS1, WDFY4, WSB1, XAF1, XCR1, YBX3, YWHAH, ZFAT, ZFYVE16

Column: mmc5.xlsx-Table_S4-Table_S4_The_DEGs_of_CD8_T_subsets_related_to_Figure_S5B
Genes (182): ACTN1, AIF1, ANXA1, ANXA5, APOBEC3G, ATP5MC2, ATP5MG, ATP5PO, ATRX, BATF, BCL11B, C1orf162, CADM1, CCL3, CCL3L3, CCL4, CCL4L2, CCL5, CCR7, CD2, CD27, CD55, CD63, CD74, CD81, CD82, CD8A, CLIC1, CMC1, COTL1, CRTAM, CST7, CTSC, CXCL13, CXCR6, DDX17, DUSP2, DUSP4, DUSP5, DYNLL1, EEF1A1, EEF1B2, EEF1G, EEF2, EIF3E, EOMES, FABP5, FASLG, FLT3LG, FOXP1, GAPDH, GNLY, GZMA, GZMB, GZMH, GZMK, GZMM, HAVCR2, HLA-A, HLA-DMA, HLA-DPA1, HLA-DPB1, HLA-DQA1, HLA-DQB1, HLA-DRB1, HNRNPH1, HSPA1A, HSPA1B, ID2, IFNG, IKZF3, IL32, IL6ST, IL7R, ITM2A, KLF2, LAG3, LDHB, LDLRAP1, LEF1, LTB, LYAR, LYST, MACF1, MAL, MBNL1, METRNL, MT-ATP6, MT-CO1, MT-CO2, MT-CO3, MT-CYB, MT-ND1, MT-ND2, MT-ND4L, NDFIP1, NKG7, NME2, NOP53, NOSIP, NR4A2, PABPC1, PCSK7, PDCD1, PGAM1, PIK3IP1, PKM, PLAC8, PLEK, POLR2J3, PRDM1, PRF1, PRMT2, PTMS, RAB27A, RACK1, RASGRP2, RGS1, RGS10, RGS2, RIPOR2, RNF19A, RNF213, RORA, RPL10A, RPL13, RPL13A, RPL17, RPL21, RPL22, RPL23, RPL3, RPL31, RPL32, RPL34, RPL35A, RPL36, RPL36A, RPL39, RPL4, RPL5, RPL7, RPL9, RPLP2, RPS13, RPS14, RPS17, RPS20, RPS21, RPS23, RPS28, RPS3A, RPS4X, RPS5, RPS6, RPS8, S100A10, S100A11, S100A4, SARAF, SELENOH, SELL, SEPTIN9, SERPINB1, SH2D1A, SH2D2A, SLAMF7, SRGN, SYNE1, TCF7, TIGIT, TIMD4, TLE5, TMEM123, TNFRSF1B, TNFRSF9, TRABD2A, TTN, TXK, VCAM1, VPS13C, ZMYM2

Column: mmc6.xlsx-Table_S5-Table_S5_The_DEGs_of_CD4_T_subsets_related_to_Figure_S5C
Genes (119): ANXA1, AREG, ARID5B, ATP5F1E, BATF, BBLN, BIRC3, BTG2, CARD16, CCL5, CCR6, CD2, CD27, CD52, CD69, CD7, CD74, CD82, CLIC1, CMC1, CORO1B, COTL1, CRIP1, CST7, CTLA4, CTSC, CXCL13, CXCR4, CXCR6, DBI, DNAJB1, DNPH1, DUSP1, DUSP4, EMP3, ENO1, FABP5, FKBP11, FKBP5, FOS, FOSB, FOXP3, GAPDH, GBP2, GBP5, GPR183, GZMK, HLA-A, HLA-DPA1, HLA-DPB1, HLA-DQB1, HLA-DRA, HLA-DRB1, ID2, IFI6, IL2RA, IL32, IL7R, ISG15, ISG20, ITGB1, ITM2A, JAML, JUN, JUNB, KLF2, KLRB1, LAG3, LEF1, LGALS1, LIMS1, LTB, LY6E, LYST, MAF, MT-ND5, MYL6, NKG7, NOSIP, NR4A2, PARK7, PDCD1, PGAM1, PIM2, PKM, PPP1CC, PRDM1, PRMT9, PTPN7, RAB27A, REL, RGS1, RNF19A, RNF213, RORA, RTKN2, RUNX3, S100A10, S100A4, SAT1, SELL, SH2D1A, SLA, SLC2A3, SRGN, SYNE2, TIGIT, TNFAIP3, TNFRSF18, TNFRSF1B, TNFRSF4, TNFSF13B, TOX2, TPI1, TYMP, UCP2, VIM, YPEL5, ZNF331

Column: mmc7.xlsx-Table_S6-Table_S6_The_DEGs_of_B_cell_subsets_related_to_Figure_S5F
Genes (373): ABRACL, ACP5, ACTB, ACTG1, AIM2, ANP32B, APOL6, ARL6IP1, ARPC1B, ARPC2, ARPC5, ATP5F1D, ATP5F1E, ATP5IF1, ATP5MC2, ATP5MC3, ATP5ME, ATP5MF, ATP5MG, ATP5MJ, ATP5PO, AURKB, BASP1, BCAS4, BCL2A1, BCL7A, BHLHE41, BIRC3, BIRC5, BRK1, BST2, BTG1, BTG2, C12orf75, C1orf162, CALM3, CALR, CAPG, CARHSP1, CCDC167, CCDC50, CCDC69, CCDC88A, CCND2, CD27, CD38, CD63, CD69, CD72, CD79B, CD82, CD83, CD86, CD99, CDCA7, CDK1, CDKN3, CENPF, CENPM, CENPW, CFL1, CHPF, CKS1B, CKS2, CLEC2B, CLEC2D, CLECL1, CLIC1, COTL1, COX8A, CPEB4, CRELD2, CRIP1, CTSH, CXCR4, DAAM1, DBI, DDX21, DEF8, DEK, DERL3, DNAJB9, DNAJC1, DNMT1, DTX3L, DUSP1, DUSP2, DUSP4, DUT, DYNLL1, EIF2AK2, EIF4A1, EIF5A, ELL2, ELOB, ENO1, ENTPD1, EPSTI1, ERLEC1, EZR, FABP5, FCER2, FCRL4, FCRL5, FKBP11, FKBP2, FOS, FOSB, FOXP1, GAPDH, GAS6, GBP1, GBP4, GBP5, GCHFR, GLS, GNL3, GPR183, GPX1, GRHPR, GRN, GSTP1, H2AZ1, H2AZ2, H3-3A, H4C3, HCST, HDLBP, HERC5, HERPUD1, HLA-DQA1, HM13, HMCES, HMGA1, HMGB1, HMGB2, HMGN1, HMGN2, HNRNPAB, HOPX, HSP90AB1, HSP90B1, HSPA1A, HSPA1B, HSPA5, HSPD1, HVCN1, IER2, IER3, IFI30, IFI44L, IFI6, IFIT2, IFIT3, IL4R, IRAG2, IRF1, IRF8, ISG15, ISG20, ITGB1, ITM2C, JCHAIN, JPT1, JSRP1, JUN, JUNB, KDELR2, KLF6, KLHL6, KPNA2, LAP3, LCP1, LDHA, LGALS1, LIMD2, LMAN1, LMO2, LMO4, LPP, LSP1, LTB, LY6E, MACROH2A1, MAD2L1, MANF, MARCKSL1, MCM7, MEF2B, MEF2C, METAP2, MIF, MKI67, MRPL51, MS4A1, MT-ATP6, MT-CO2, MT-CO3, MT-CYB, MT-ND1, MT-ND3, MT-ND5, MT2A, MX1, MX2, MYBL2, MYC, MYDGF, MYL6, MZB1, NEIL1, NFKB1, NFKBID, NHP2, NME1, NME2, NOP53, NR4A1, NR4A2, NUB1, NUCB2, NUCKS1, NUCLEOLIN, NUSAP1, OAS2, OAZ1, P4HB, PA2G4, PARP1, PARP14, PCLAF, PCNA, PDIA4, PDIA6, PFN1, PHACTR1, PKM, PLAC8, PLEK, PLPP5, POLD4, PPA1, PPIB, PPP1R15A, PRDM1, PRDX1, PRDX4, PRDX6, PRMT1, PSMB9, PSME2, PTPN1, PTTG1, RAB31, RABAC1, RACK1, RAN, RANBP1, REL, RESF1, RFTN1, RGCC, RGS1, RGS13, RGS2, RHOH, RIPOR2, RNASE6, RNF213, RPL22L1, RPL30, RPN2, RPS10, RPS12, RRBP1, RRM2, S100A10, S100A11, S100A4, SAMD9, SAMD9L, SARAF, SCIMP, SDC1, SDF2L1, SEC11C, SEC14L1, SEC61B, SEC61G, SEL1L, SELENOK, SELENOS, SEPTIN6, SEPTIN7, SERBP1, SERF2, SERPINA9, SET, SH3BGRL3, SIL1, SLAMF7, SLBP, SLC25A5, SLC2A3, SLFN5, SMC4, SMIM14, SOCS1, SOCS3, SPAG4, SPCS1, SPCS2, SPCS3, SRGN, SRM, SRSF2, SRSF9, SSR3, SSR4, STAG3, STAT1, STMN1, SUB1, SUSD3, SYNE2, SYNGR2, TAP1, TCEA1, TCL1A, TENT5C, TESC, TK1, TKT, TMED10, TMED9, TMEM123, TMEM258, TMEM59, TMSB4X, TNFRSF13B, TNFRSF17, TNFSF10, TOP2A, TPI1, TPT1, TRAF4, TRIM22, TRIR, TSPAN13, TUBA1B, TUBB, TUBB4B, TXNDC15, TXNDC5, TXNIP, TYMS, UBE2C, UBE2J1, UBE2L6, UBE2S, UCP2, VIM, VNN2, VPS13C, WARS1, XAF1, XBP1, XRN1, YBX1, ZEB2, ZFP36, ZNF331, ZWINT
